Paper: PMC5453257
Gene lists read by software from the paper's tables and supplementary files (Rummagene). Names were converted to human gene symbols, whatever the organism studied; row order is not kept.

Column: materials-07-02087.nxml--HEK_cell-line
Caption: human embryonic kidney (HEK) cells expressing the specific MyD88 dependent Toll-like or Nod-like receptors. **Table 1**  Percent change of NF-κB in HEK cell-lines with specific Toll-like receptors (TLRs) when stimulated with alginate in the different steps of purification. Contaminations can activate hTLR2, 4, 5 and 9. Values are presented as percentages. Each cell-line was stimulated with an appropriate positive control with different values of NF-κB activation: (a) TLR2 (FSL-1, 1 μg/mL, 1.272 ± 0.057); (b) TLR3 (Poly(I:C) HMW, 5 μg/mL, 0.217 ± 0.015); (c) TLR4 (LPS-EK Ultrapure, 100 ng/mL, 0.270 ± 0.009); (d) TLR5 (RecFLA-ST, 100 ng/mL, 2.626 ± 0.023); (e) TLR7 (Imiquimod (R837), 50 μg/mL, 0.154 ± 0.056); (f) TLR8 (ssRNA 40, 50 μg/mL, 0.065 ± 0.009); (g) TLR9 (ODN 2006, 100 μg/mL, 1.088 ± 0.051); (h) NOD1 (Tri-DAP, 10 μg/mL, 0.458 ± 0.068); (i) NOD2 (L18-MDP, 100 ng/mL, 0.504 ± 0.069). DMEM 1640 growth media was used in all the cell lines as a negative control. The threshold for biologically relevant was higher than 0.01 (arbitrary units). This level is the minimum value that purified alginate in solution can reach. Values are presented as percent change; p < 0.05 (*) and p < 0.01 (**)0TLR2TLR3TLR4TLR5TLR7TLR8TLR9NOD1NOD2
Genes (9): NOD1 NOD2 TLR2 TLR3 TLR4 TLR5 TLR7 TLR8 TLR9
